Paper: PMC7893923
Source: Rummagene, which extracts columns of genes from supplementary tables. Genes are given as human symbols even where the study used another organism, and not in the table's order.

Column: 13058_2021_1402_MOESM1_ESM.xlsx-160_genes_up-down-up-Unnamed_3
Caption: Total RNA was extracted from parental CAMA-**1**  Additional file 1. Table showing normalized gene expression data from parental and fulvestrant-resistant CAMA-1, MCF7, T47D and HCC1428 cell lines
Genes (137): ACAT2, ANLN, ASF1B, ATAD2, ATL3, AUNIP, AURKB, BRI3BP, C5orf34, CCND3, CCNE1, CCNE2, CDC25A, CDC45, CDCA3, CDCA4, CDCA5, CDK2, CENPI, CENPL, CENPM, CEP128, CFAP20, CHAF1A, CHAF1B, CIP2A, CKLF, CKS1B, CLCC1, CMC2, CNIH2, DCTPP1, DDIAS, DIAPH1, DONSON, DSCC1, DTL, DTNA, DUT, E2F2, EFHD2, EXO1, FANCD2, FEN1, FIGNL1, FIRRM, GINS2, GINS4, GPSM2, H4C3, HAUS8, HIRIP3, HJURP, HMMR, HNRNPAB, HPRT1, IL17RB, INCENP, IPO9, IQCC, KIF11, KIF14, KIF15, KIF2C, KIF4A, KIFC1, KNTC1, LMNB1, LRP8, LRR1, LRRCC1, MANF, MASTL, MCM10, MCM2, MCM3, MCM4, MCM5, MCM6, MCM7, MELK, MXD3, NCAPD2, NEK2, NEMP1, NR2C2AP, NT5C3A, NUSAP1, ORC6, PAK1IP1, PAQR4, PARP2, PBK, PCNA, POC1A, POLA1, POLD3, POLE2, POLQ, PRPS2, PSRC1, RACGAP1, RAD54B, RANGAP1, RECQL4, RFC4, RFC5, RFWD3, RMI2, RNASEH2A, RPA2, RRM1, RSRC1, SAC3D1, SFN, SIVA1, SPC25, SPDL1, STIL, STMN1, SUPT16H, TCF19, TEDC2, TIMELESS, TMPO, TTK, TUBA1A, TUBA1C, TUBB, TYMS, UBE2T, UBR7, UHRF1, UNG, UTP4, WDR76, ZWINT

Column: 13058_2021_1402_MOESM1_ESM.xlsx-533_genes_up-down-up_HCC1428-Unnamed_1
Caption: Total RNA was extracted from parental CAMA-**1**  Additional file 1. Table showing normalized gene expression data from parental and fulvestrant-resistant CAMA-1, MCF7, T47D and HCC1428 cell lines
Genes (457): ABCE1, ABCF2, ABCG2, ADCY1, ADCY3, AEN, AKAP1, ALDH1B1, ANKRD13B, ANKRD44, ANKS6, AP1S3, AP3M2, ARHGAP22, ARHGAP44, ARHGEF4, ASF1B, ATAD2, ATAD5, ATP1B1, AUNIP, BLM, BMP7, BRCA1, BRCA2, BRIP1, BRIX1, BUD23, BYSL, C11orf24, C18orf54, C3orf80, CABLES2, CACNG4, CCDC15, CCDC86, CCNB1IP1, CCND3, CCNE2, CCP110, CCT5, CCT7, CDC25A, CDC45, CDC6, CDCA5, CDCA7, CDKL1, CDT1, CEBPG, CENPO, CENPQ, CEP152, CGAS, CHAC2, CHAF1A, CHAF1B, CHCHD3, CHEK1, CHRNA5, CHSY1, CILP2, CLPB, CLSPN, CMC2, CMSS1, COPS3, COPS9, CPAP, CSPG5, CT45A1, CTPS1, CTSC, CYB561, CYP1B1, DCAF13, DCBLD1, DCLRE1B, DDHD1, DDX21, DDX56, DGAT2, DHRS13, DHRS2, DHX35, DLL3, DLX3, DNA2, DONSON, DPY19L1, DSCAM, DSCC1, DSN1, DTL, E2F1, E2F2, E2F3, E2F8, ECE2, EEF2KMT, EIF4A1, EIF5A2, ELOVL3, EME1, EPAS1, EPHA2, ERCC6L, ERFE, ESCO2, ETS2, EXO1, EXOSC2, FABP5, FADS1, FAM111B, FAM162A, FAM222A, FAM241B, FAM81A, FANCB, FANCC, FANCD2, FANCG, FANCI, FARSB, FBL, FBLN1, FEN1, FHL2, FIRRM, FJX1, FKBP5, FN3KRP, GALNT14, GAREM2, GBA2, GEMIN4, GGH, GINS1, GINS2, GINS3, GINS4, GLB1L2, GLRX2, GMNN, GMPS, GNAZ, GNB5, GNG4, GOLIM4, GOLM1, GPC1, GPRIN1, GUCY1B1, HASPIN, HELLS, HNRNPAB, HPDL, HPRT1, HPSE, HROB, HS6ST2, HSPA12A, HSPA4L, HSPA8, HSPD1, HSPH1, IARS1, ICMT, IFFO2, IKZF1, IL17RB, IL4R, IMP4, IMPA2, IMPDH2, INPP4B, INSM1, INTS7, IQCC, JPH1, KATNAL1, KCNK13, KHDRBS3, KIF15, KIF24, KPNA3, L3HYPDH, LARP1B, LETM1, LIN54, LIN9, LOC389831, LOXL3, LPAR3, LRP12, LRP8, LRRC59, LTV1, LYAR, LYRM4, LYSMD2, MAGEA1, MAP3K21, MAP6D1, MAPKAPK3, MASTL, MAT1A, MCM10, MCM2, MCM3, MCM5, MCM6, MCM7, MCM8, MCMBP, MCOLN2, MCTS2, MEIOC, MELK, METTL1, METTL3, MFHAS1, MGAT5, MIMS1, MMD, MMP15, MMS22L, MNS1, MRPL36, MRPL52, MRTO4, MSI1, MTARC1, MTERF3, MTFP1, MTFR2, MTHFD1, MTHFD1L, NAA10, NAA16, NANP, NASP, NCAPD3, NCAPG2, NCR3LG1, NCS1, NDUFAF2, NDUFAF4, NEIL2, NEIL3, NEMP2, NME1, NOC3L, NOD1, NOLC1, NOP16, NPM3, NPTX2, NQO2, NR2C2AP, NRCAM, NTAQ1, NUCLEOLIN, NUDCD1, NUDT10, NUDT11, NUP155, NUP93, NXT1, OAF, ODC1, OGFOD1, OLFM1, OLFML3, ORC1, ORC6, PAK1IP1, PARP2, PCLAF, PCNA, PDCD11, PDCD2L, PDE8A, PDSS1, PELI3, PFKP, PID1, PIM1, PKMYT1, PLCG1, PLEKHO2, PLK4, PLOD2, PLSCR1, PLXNA4, PM20D2, PNP, PNPT1, POLA1, POLA2, POLD3, POLE2, POLE4, POLR1B, POLR1E, POLR3G, POLR3K, PPAT, PPP1R12B, PPRC1, PRDX4, PRELID1, PRELID2, PRIM2, PRKD3, PRPS2, PSAT1, PSMC3IP, PSMG1, PSMG3, PSTPIP2, PTDSS1, PTPDC1, PTRH2, PUS7, QSOX2, RAB5IF, RAB6B, RAD18, RAD51, RAD54L, RANBP1, RASGEF1A, RBFA, RBL1, RDX, RELT, RFC2, RFC3, RFC4, RFC5, RFWD3, RHBDF2, RIBC2, RIMS4, RMI1, RMI2, RNASEH2B, RNF144A, RNF157, RNF166, RPF2, RPL22L1, RPL39L, RPN2, RPP25, RRM2, SACS, SCCPDH, SCFD2, SCML2, SEC14L2, SEL1L3, SEPTIN3, SFR1, SFXN4, SH2D2A, SHOC1, SKA3, SLBP, SLC16A1, SLC19A1, SLC19A3, SLC25A15, SLC25A19, SLC25A28, SLC25A5, SLC4A7, SLC6A11, SLC9B2, SLCO4A1, SLF1, SMPDL3B, SMYD5, SND1, SOAT1, SPATA13, SPATS2L, SRSF7, SV2A, SYBU, TAF4B, TAF5, TEDC2, TIFA, TIMM17A, TIMM21, TIMM8A, TIPIN, TLCD3A, TMCC2, TMEM109, TMEM147, TMEM17, TMEM97, TNFRSF10B, TNFRSF12A, TOE1, TOR3A, TRABD2A, TRAIP, TRAP1, TRIM14, TRIM36, TRIP13, TSEN54, TSPAN33, TSPAN5, TTC13, TTC7A, TTPA, TTYH2, TUBA3C, TUBG1, TWNK, TXNDC5, TYMS, UBE3D, UFD1, UGT8, URB2, VKORC1, VRK1, WDR76, XRCC2, XRCC3, ZDHHC23, ZDHHC9, ZGRF1, ZNF232, ZNF273, ZNF367, ZNF485, ZNF492, ZNF503, ZNF695, ZNF724, ZNF726, ZNF730, ZNF732, ZNF738, ZNF778, ZNF93, ZNF98, ZWILCH, ZWINT
